Paper: PMC5722655
Source: Rummagene, which extracts columns of genes from supplementary tables. Genes are given as human symbols even where the study used another organism, and not in the table's order.

Column: v1.xml-Table_2-Gene
Genes (6): IFIH1 RNASEH2A RNASEH2B RNASEH2C SAMHD1 TREX1
